Source: Rummagene, which extracts columns of genes from supplementary tables. Genes are given as human symbols even where the study used another organism, and not in the table's order.

Genes (35): PRDM14 MAP3K13 PGR CIC KDM5C CDK12 AXIN1 TLR4 EME1 CRTC3 TP63 BRCA1 IRS2 SOS1 RUNX1 RPS6KA4 NEGR1 MLH1 CASP8 MSH6 FLT1 MAP3K5 HLA-A ZNF703 MDM2 ZFHX3 STAT5B MUTYH RNF43 IRS1 PTPRT MTRR USP8 INHA POT1
Column: cimb-48-00090.nxml-Table_2-Gene_Chi-Squared

Paper: PMC12839660
